Gene lists read by software from the paper's tables and supplementary files (Rummagene). Names were converted to human gene symbols, whatever the organism studied; row order is not kept.

Genes (49): APOA2, APOA4, APOD, APOE, APOL1, ARF1, C4B, C5, CA1, CCL14, CFL1, CLU, CTSD, EFEMP1, ELANE, FCGR3A, FCGR3B, FERMT3, FLNA, GGH, GOLM1, GP1BA, GP5, HBA1, HBB, HBD, HSP90B1, HYAL1, IGFBP2, ITIH4, LCN2, MCAM, PCOLCE, PDLIM1, PFN1, PRDX2, RAP1A, S100A8, S100A9, SAA4, SERPING1, SHBG, SPARCL1, TAGLN2, THBS1, TLN1, TMSB4X, TPM3, ZYX
Column: Table2.xlsx-DEP_in_cohort_1-GeneName

Genes (145): A1BG, ACTB, AGT, ALDOB, ANG, ANGPTL3, APCS, APOA2, APOA4, APOC2, APOD, APOE, APOF, APOH, APOL1, ARF1, ARMCX5, ARPC5, ASPN, AZGP1, AZU1, B4GALT1, BTD, C1R, C1RL, C1orf56, C3orf85, C6, C7, C8A, C8B, C8G, CA1, CCN2, CD248, CD55, CFB, CFHR1, CFHR2, CFI, CFL1, CHGA, CLU, CNN2, COTL1, CPB2, CPN1, CPN2, CRP, CSF1, CSF1R, CTBS, CTSZ, DDX46, DEFA3, DEFA4, DNM1L, DPEP2, ELANE, F10, F5, FCN3, FERMT3, FGFR4, FKBP1A, FLNA, FUBP1, GLIPR2, GPLD1, GSN, H1-2, H4C1, HABP2, HBA1, HBB, HBD, HEXA, HPX, HSPB1, IGFBP4, IGFBP6, IGFBP7, IHH, IL6R, INHBC, INHBE, ITIH3, ITM2B, ITPR2, KLKB1, KPRP, LAMP2, LCN2, LEAP2, LILRB5, LRG1, LUM, MAPRE1, MARCKS, OAF, OGN, PCSK9, PDLIM1, PDLIM7, PFN1, PHKG2, PLA2G7, PLXDC2, PLXNB1, PPIA, PRAP1, PRDX6, PRG4, RAP1B, RARRES2, REG1A, SAA4, SAE1, SBSN, SERPINA3, SERPINA5, SERPINA6, SERPINC1, SERPINF1, SERPINF2, SH3BGRL3, SNCA, SPARCL1, SPP2, SRGN, TAGLN2, TF, TFPI, TGFBR3, THBS1, TLN1, TMSB4X, TPM4, TREML1, TTN, TUBA1C, TUBA4A, VASN, VTN, ZYX
Column: Table2.xlsx-DEP_in_cohort_2-GeneName

Genes (381): A1BG, A2M, ABI3BP, ACTB, ADAMDEC1, ADAMTS13, ADAMTSL4, ADIPOQ, AFM, AGT, AHSG, ALB, ALDOB, AMBP, ANG, ANGPTL3, ANPEP, APCS, APMAP, APOA1, APOA2, APOA4, APOB, APOC1, APOC2, APOC3, APOC4, APOD, APOE, APOF, APOH, APOL1, APOM, ARF1, ARPC5, ASGR2, ATRN, AZGP1, AZU1, B2M, B3GNT2, B3GNT8, B4GALT1, BCHE, BLVRB, BST1, BTD, C1QA, C1QB, C1QC, C1R, C1RL, C1S, C1orf56, C2, C3, C3orf85, C4A, C4B, C4BPA, C4BPB, C5, C6, C7, C8A, C8B, C8G, C9, CA1, CADM1, CALML5, CALR, CAMP, CCL14, CCL15, CCL16, CCL18, CCL5, CCN2, CCN3, CCN5, CD109, CD14, CD248, CD44, CD55, CD59, CD5L, CD93, CD99, CDH1, CDH13, CDH5, CETP, CFB, CFD, CFH, CFHR1, CFHR2, CFHR4, CFI, CFL1, CFP, CHGA, CLEC3B, CLU, CNDP1, CNTFR, COL18A1, COL1A1, COL6A3, COTL1, CP, CPB2, CPN1, CPN2, CRHBP, CRISP3, CRP, CRTAC1, CSF1R, CST3, CST6, CTBS, CTSD, CTSH, CTSZ, CYCS, CYTL1, DAG1, DCD, DDT, DDX55, DEFA3, DEFA4, DNAAF1, DPEP2, DPT, DSC1, DSC3, ECM1, EFEMP1, ELANE, ENG, ENO1, ESAM, F10, F12, F13A1, F13B, F2, F5, F7, F9, FABP5, FBLN1, FBLN5, FCGBP, FCGR2A, FCGR3A, FCGR3B, FCN2, FCN3, FERMT3, FETUB, FGA, FGB, FGFR1, FGFR4, FGG, FLNA, FN1, FSTL1, FUBP1, GAPDH, GC, GGH, GLIPR2, GM2A, GNG12, GOLM1, GP1BA, GP5, GPLD1, GPNMB, GPX3, GRN, GSN, GSTO1, GSTP1, GUCA2A, H3-3A, H4C1, HABP2, HBA1, HBB, HBD, HEG1, HGFAC, HLA-A, HP, HPR, HPSE, HPX, HRG, HSPA5, HSPB1, HSPG2, HYAL1, ICAM1, ICAM2, IGF1, IGF2, IGFALS, IGFBP2, IGFBP3, IGFBP4, IGFBP5, IGFBP6, IGLL5, IHH, IL1RAP, IL6R, INHBC, INHBE, ITIH1, ITIH2, ITIH3, ITIH4, ITM2B, JCHAIN, KLKB1, KNG1, KRT1, KRT10, KRT14, KRT2, KRT5, KRT9, KRTDAP, LAMP1, LAMP2, LBP, LCAT, LCN2, LCP1, LDHA, LEAP2, LGALS1, LGALS3, LGALS3BP, LPA, LRG1, LTBP1, LUM, LYVE1, LYZ, MARCKS, MASP1, MASP2, MB, MCAM, MEP1A, MMP9, MMRN1, MMRN2, MST1, NBL1, NCAM1, NPC2, NRP1, OAF, OGN, OLFM1, ORM1, ORM2, PCOLCE, PCSK9, PCYOX1, PDCD1LG2, PDLIM1, PEBP4, PF4, PF4V1, PFN1, PGLYRP2, PI16, PLA2G7, PLG, PLTP, PLXDC2, PLXNB1, PON1, PON3, PPBP, PPIA, PPIC, PRAP1, PRDX2, PRDX6, PRG2, PRG4, PRNP, PROC, PROCR, PROS1, PROZ, PSAP, PTGDS, PTPRG, PTPRJ, PVR, PZP, QSOX1, RAB27B, RARRES2, RBP4, REG1A, RNASE1, RNASE2, RNASE4, ROBO4, RPS27A, S100A11, S100A12, S100A6, S100A8, S100A9, SAA2, SAA4, SCGB1A1, SECTM1, SELENOP, SELL, SELP, SERPINA1, SERPINA10, SERPINA11, SERPINA3, SERPINA4, SERPINA5, SERPINA6, SERPINA7, SERPINC1, SERPIND1, SERPINF1, SERPINF2, SERPING1, SHBG, SLPI, SOD3, SPARC, SPARCL1, SPINK5, SPP1, SPP2, SRGN, ST3GAL6, TAGLN2, TF, TFPI, TFRC, TGFBI, THBS1, THBS4, TIMP1, TLN1, TMSB4X, TNXB, TPI1, TPM3, TREML1, TTR, TUBA1C, TXN, UMOD, VASN, VNN1, VTN, VWF, ZYX
Column: Table4.xlsx-comb_aov-GeneName

Paper: PMC12682900
